Paper: PMC4538815 (part 3 of 3)
Gene lists read by software from the paper's tables and supplementary files (Rummagene). Names were converted to human gene symbols, whatever the organism studied; row order is not kept.

Column: supp_gkv608_nar-00656-h-2015-File011.xls-SharedTissueEnriched-hgnc_symbol
Caption: SUPPLEMENTARY DATA
Genes (1659): A1BG, A2ML1, AARD, ABCA2, ABCB11, ABCB4, ABHD1, ACBD7, ACOT12, ACP3, ACR, ACRBP, ACRV1, ACSBG1, ACSBG2, ACTC1, ACTL10, ACTL6B, ACTL7A, ACTL8, ACTL9, ACTN2, ACTRT2, ACTRT3, ADAD1, ADAD2, ADAM12, ADAM18, ADAM2, ADAM20, ADAM21, ADAM29, ADAM30, ADAM32, ADAMTSL4, ADCY10, ADCY2, ADCYAP1R1, ADD2, ADGB, ADGRA1, ADGRB1, ADGRB2, ADGRB3, ADH1A, ADH4, ADH7, ADIG, ADIPOQ, ADPRHL1, AFM, AGBL5, AGER, AGFG2, AGT, AGXT, AHRR, AHSG, AK5, AKAP14, AKAP3, AKAP4, AKR1C4, AKR1D1, AKR1E2, ALAS2, ALB, ALLC, ALOX12, ALPI, ALPP, AMBP, AMDHD1, AMER2, AMER3, AMH, AMPH, ANG, ANGPTL3, ANGPTL6, ANK1, ANKRD1, ANKRD18B, ANKRD30B, ANKRD7, ANXA1, AOX1, AP3B2, APC2, APCDD1L, APCS, APLP1, APOA2, APOA4, APOA5, APOBEC1, APOBEC2, APOC1, APOC2, APOC4, APOF, APOH, AQP10, AQP12A, AQP12B, AQP2, AQP6, AQP9, ARG1, ARL13A, ARMC12, ARMH2, ARNT2, ARPP21, ARRDC5, ASB10, ASB11, ASB15, ASB17, ASCL1, ASGR1, ASGR2, ASIC1, ASIC4, ASTN1, ASZ1, ATCAY, ATF5, ATP13A5, ATP1B2, ATP2B3, ATP6V0D2, ATP6V1G2, ATP6V1G3, ATP8B3, AURKC, B3GAT1, B3GAT2, B4GALNT1, BAALC, BANF2, BBOX1, BCAN, BEND2, BEND6, BEST2, BMP8A, BNIPL, BOD1L2, BOLL, BPIFA2, BPIFA3, BRDT, BRSK1, BSN, BSND, BTG4, C10orf120, C10orf53, C10orf62, C10orf71, C11orf42, C11orf65, C11orf71, C11orf87, C15orf62, C16orf78, C16orf95, C16orf96, C17orf78, C18orf63, C19orf84, C1QL3, C1QTNF4, C1orf167, C1orf185, C1orf56, C20orf141, C20orf144, C20orf173, C22orf23, C22orf42, C2orf80, C3, C3orf22, C4BPA, C4BPB, C4orf17, C5, C5orf46, C5orf47, C5orf52, C5orf58, C6, C6orf58, C8A, C8B, C8G, C8orf74, C9, C9orf153, C9orf43, C9orf57, CA1, CA6, CABP1, CABS1, CABYR, CACNA1A, CACNA1E, CACNA2D2, CACNG2, CACNG7, CADM2, CAGE1, CALB1, CALCA, CALHM4, CALML3, CALML5, CALR3, CALY, CAMK2A, CAMKV, CAPN11, CAPN14, CAPN6, CAPZA3, CARNS1, CASKIN1, CASQ2, CATSPER1, CATSPER2, CATSPER3, CATSPERE, CATSPERG, CATSPERQ, CATSPERT, CATSPERZ, CBARP, CBLN2, CBY2, CCDC110, CCDC116, CCDC144A, CCDC157, CCDC169, CCDC169-SOHLH2, CCDC172, CCDC179, CCDC182, CCDC185, CCDC27, CCDC33, CCDC38, CCDC42, CCDC54, CCDC62, CCDC63, CCDC7, CCDC70, CCDC83, CCDC87, CCDC89, CCER1, CCHCR1, CCIN, CCKAR, CCL16, CCL25, CCL28, CCNA1, CCNB3, CCT6B, CD5L, CDH16, CDH18, CDH22, CDH8, CDIN1, CDK5R1, CDK5R2, CDKN3, CELA2A, CELA2B, CELA3A, CELA3B, CELF3, CELF4, CELF5, CEND1, CEP295NL, CETN1, CFAP107, CFAP184, CFAP206, CFAP210, CFAP276, CFAP299, CFAP300, CFAP53, CFAP58, CFAP92, CFAP97D1, CFB, CFHR3, CFHR4, CFHR5, CGA, CGB5, CHCT1, CHN1, CHODL, CHRNB2, CHST4, CIB4, CIDEA, CIMAP1A, CIMAP1C, CIMAP1D, CIMIP2A, CIMIP2C, CIMIP4, CIMIP6, CITED1, CKM, CKMT2, CLCA2, CLCNKA, CLDN16, CLEC12B, CLEC1B, CLEC2L, CLPB, CLPS, CLPSL1, CLTRN, CLVS1, CLVS2, CMTM1, CMTM2, CMTM5, CMYA5, CNBD1, CNBD2, CNFN, CNKSR2, CNP, CNTD1, CNTN2, CNTNAP4, COCH, COIL, COLEC10, CORIN, CORT, COX6A2, COX6B2, COX7A1, COX7B2, COX8C, CP, CPA1, CPA2, CPA5, CPB1, CPB2, CPLX1, CPLX2, CPN1, CPN2, CPNE6, CPNE9, CPO, CPS1, CRABP2, CRCT1, CREG2, CRH, CRISP2, CRNN, CRP, CRYAA, CSH1, CSH2, CSHL1, CSN1S1, CSN3, CSRP3, CST1, CST2, CST4, CST5, CST8, CST9L, CSTA, CSTB, CT83, CTCFL, CTRB1, CTRB2, CTRC, CTRL, CUZD1, CXorf66, CYLC1, CYLC2, CYP19A1, CYP1A2, CYP2A6, CYP2A7, CYP2B6, CYP2C8, CYP2C9, CYP2E1, CYP3A43, CYP3A7, CYP46A1, CYP7A1, CYP8B1, CYS1, CYSRT1, DACH2, DAW1, DAZL, DBH, DCAF12L2, DCAF4L1, DCAF4L2, DCAF8L2, DCLK1, DCUN1D1, DDI1, DDN, DDX4, DDX53, DEFB119, DEFB123, DEFB132, DEUP1, DGKB, DHH, DHODH, DHRS7C, DIRAS2, DKK1, DKKL1, DLG4, DLGAP1, DLGAP3, DLK1, DLX3, DLX4, DMRT1, DMRTB1, DMRTC2, DNAAF19, DNAAF3, DNAAF8, DNAI1, DNAI2, DNAI3, DNAJB7, DNAJC5B, DNAJC5G, DNAJC6, DNASE2B, DNM1, DOT1L, DPEP3, DPF1, DRC10, DRC2, DRC5, DRC7, DRICH1, DRP2, DSCAM, DSG1, DSG3, DYDC1, DYNAP, DYNLRB2, DYNLT2, EBI3, ECEL1, ECM1, EFCAB6, EFR3B, EGFL6, EID3, ELAVL3, ELAVL4, ELF5, ELMOD1, ENC1, ENHO, ENO2, ENPP7, ENTHD1, EPGN, EPHX3, EPHX4, EPPIN, EPYC, EQTN, ERICH2, ERICH6, ERMN, ERVFRD-1, ERVV-2, ERVW-1, ESX1, EVPL, EXD1, F12, F13B, F2, F7, F9, FABP2, FABP3, FABP4, FABP6, FABP7, FAIM2, FAM131A, FAM131B, FAM170A, FAM181B, FAM186B, FAM187B, FAM194C, FAM217A, FAM221B, FAM228A, FAM229B, FAM24A, FAM25A, FAM47B, FAM81B, FANCD2OS, FANK1, FATE1, FBLL1, FBN2, FBXL13, FBXL16, FBXO24, FBXO39, FBXO40, FCN2, FETUB, FEZ1, FGA, FGB, FGF21, FGFBP1, FGG, FHOD3, FIMP1, FITM1, FITM2, FKBP6, FLG, FLT1, FMN2, FMO1, FMO3, FMR1NB, FNDC11, FNDC8, FNDC9, FOXE1, FOXG1, FOXN1, FOXO4, FREY1, FRMPD4, FSCB, FSCN3, FSD2, FSTL5, FTMT, FUT9, FXYD4, FXYD7, G6PC2, GABBR2, GABRA1, GABRA2, GABRA3, GABRA5, GABRB1, GABRB2, GABRD, GABRG1, GABRG2, GAD1, GAD2, GAL3ST2, GALNT9, GALNTL5, GAP43, GAPDHS, GARIN1A, GARIN1B, GARIN2, GARIN3, GARIN4, GARIN5A, GARIN5B, GARIN6, GBP6, GBP7, GC, GCG, GCKR, GCM1, GDAP1L1, GDF1, GDF2, GDF5, GFAP, GGN, GH1, GH2, GJB2, GJB5, GK2, GKN2, GLIPR1L1, GLIPR1L2, GLRA3, GNAO1, GNG3, GNGT1, GOLGA6L2, GP2, GPC3, GPHA2, GPIHBP1, GPM6A, GPM6B, GPR135, GPR158, GPR162, GPR17, GPR37L1, GPR62, GPR75, GPRIN1, GRIA2, GRIA3, GRIA4, GRIK1, GRIK3, GRIN1, GRIN2A, GRIN3A, GRM3, GRM5, GSG1, GTF2A1L, GTSF1, GTSF1L, GUCA1A, GYG2, GYS2, H1-7, H2AC1, H2AP, H2BC1, HAL, HAMP, HAO1, HAPLN2, HCN1, HDGFL1, HEATR4, HEATR9, HEMGN, HEPACAM, HGFAC, HIPK4, HLA-G, HMGB4, HORMAD1, HORMAD2, HP, HPCA, HPCAL4, HPX, HRC, HRG, HRH3, HROB, HS3ST4, HSD17B1, HSD17B13, HSD17B3, HSD17B6, HSD3B1, HSF2BP, HSF5, HSPA1L, HSPB3, HSPB7, HSPB9, HTN1, HTN3, HTR2A, HTRA4, IAPP, IGF2, IGF2BP3, IGFALS, IGFL1, IHO1, IL13, IL13RA2, IL17D, IL1RAPL1, IL1RN, IL20RB, IL36A, INA, INCA1, INHBC, INHBE, INPP5F, INS, INSL3, INSL4, INSL6, IQCF1, IQCF2, IQCF3, IQCF5, IQCN, IRGC, ISG20L2, ISM2, ITGAD, ITGB1BP2, ITIH1, ITIH2, ITIH3, ITIH4, IVL, IYD, IZUMO2, IZUMO3, IZUMO4, JAKMIP2, JHY, JPH3, KASH5, KCNA1, KCNA2, KCNA6, KCNC1, KCNC2, KCNF1, KCNH1, KCNH3, KCNJ1, KCNJ13, KCNJ9, KCNK16, KCNQ3, KCNS2, KCNU1, KCNV1, KCTD19, KDM4D, KIF1A, KIF24, KIF2B, KIF3C, KIF5A, KIRREL2, KIRREL3, KISS1, KLF17, KLHDC8A, KLHL10, KLHL31, KLHL32, KLK13, KLK2, KLK3, KLK4, KLK7, KLK8, KLKB1, KNG1, KPRP, KRT13, KRT15, KRT16, KRT31, KRT4, KRT5, KRT6A, KRT6B, KRT6C, KRT72, KRT78, KRTAP3-2, LACRT, LAMP3, LBP, LCA5L, LCAT, LDB3, LDHAL6A, LDHAL6B, LDHC, LEAP2, LECT2, LELP1, LEMD1, LGALS12, LGALS13, LGALS14, LGI1, LHFPL4, LHX1, LHX2, LINGO1, LIPC, LIPE, LMOD2, LMOD3, LMTK3, LMX1B, LPO, LRFN2, LRG1, LRRC10, LRRC14B, LRRC27, LRRC39, LRRC4C, LRRC52, LRRC7, LRRC74A, LRRIQ3, LRRTM2, LRRTM4, LRTM2, LRWD1, LSMEM2, LTF, LUZP2, LUZP4, LY6D, LY6H, LYLDT1, LYPD2, LYPD3, LYPD4, LYZL1, LYZL2, LYZL4, LYZL6, MAB21L3, MAB21L4, MAEL, MAGEA10, MAGEA8, MAGEB1, MAGEB2, MAGEB4, MAGEC1, MAGEC2, MAGEE1, MAJIN, MAK, MAL, MAP1A, MAP2, MAP6D1, MAPK8IP2, MAPT, MASP2, MAST1, MAT1A, MBL2, MBP, MCCD1, MCHR2, MCMDC2, MDH1B, MEIG1, MEIOB, MEIOC, MELTF, MEP1B, MEST, MGAT4D, MGAT5B, MIOX, MLC1, MLIP, MOBP, MOG, MOGAT1, MORC1, MPPED1, MRAP, MROH2B, MROH7, MS4A10, MS4A15, MS4A5, MS4A8, MSH4, MSMB, MT3, MTCL3, MTMR7, MTUS2, MUC12, MUC21, MUC7, MUCL1, MUCL3, MYBPC3, MYCBPAP, MYH6, MYH7, MYH7B, MYL2, MYL3, MYL4, MYL7, MYLK3, MYO18B, MYOM1, MYOM2, MYOZ2, MYPN, MYRFL, MYT1L, MYZAP, NALF1, NAP1L2, NAPB, NAPSA, NAT8, NCAN, NCCRP1, NCDN, NECAB1, NEFM, NEK10, NEK2, NETO1, NEUROD2, NEUROD6, NKAIN2, NKAPL, NKX3-1, NKX6-2, NLRP6, NMRK2, NNMT, NOTUM, NOX1, NOX4, NOXRED1, NPFFR2, NPHS2, NPPA, NPPB, NPTX1, NPTXR, NR0B1, NR1I3, NR2E1, NRAP, NRCAM, NRGN, NRSN1, NRXN1, NSUN4, NT5C1B, NT5C1B-RDH14, NTM, NTS, NTSR2, NUP155, NUP210L, NUPR2, NUTM1, NXPH1, OAZ3, OBSCN, ODAD2, ODAM, ODAPH, ODF1, ODF2, ODF4, OIT3, OLFM1, OLFM3, OLIG1, OLIG2, OOEP, OOSP2, OPALIN, OPCML, OPN5, OPRPN, OR51E2, ORM1, OTOS, PACSIN1, PADI1, PAGE1, PAGE2, PAGE2B, PAGE4, PAGE5, PAPOLB, PAPPA, PAPPA2, PAQR6, PASD1, PAX2, PBK, PCDH8, PCDH9, PCDHGC4, PCDHGC5, PCP2, PCSK4, PDCL2, PDE4DIP, PDHA2, PDIA2, PDILT, PDZD4, PDZD9, PERM1, PERP, PEX5L, PFN4, PGAM2, PGBDF, PGK2, PGLYRP2, PGM2L1, PGR, PHACTR3, PHF7, PHKG2, PHLDA2, PHOSPHO1, PHYHIP, PI3, PIH1D2, PIP, PIWIL1, PJVK, PKD2L2, PKP1, PLA2G1B, PLAAT1, PLAC1, PLAC8L1, PLCZ1, PLEKHN1, PLIN1, PLN, PLP1, PLPPR4, PM20D1, PMFBP1, PMP2, PNLDC1, PNLIP, PNLIPRP1, PNMA2, PNMA8B, PNPLA2, PNPLA3, POM121L12, POM121L2, PON1, PON3, POPDC2, POU3F2, POU5F2, PP2D1, PPFIA2, PPL, PPP1R3A, PPP1R42, PPP2R2B, PPP3R2, PPY, PRAME, PRG2, PRH1, PRH2, PRKACG, PRKAR1B, PRKCG, PRM1, PRM2, PRM3, PRMT8, PRND, PROC, PROCA1, PRPS1L1, PRR18, PRR19, PRR22, PRR27, PRR30, PRR4, PRSS1, PRSS27, PRSS3, PRSS37, PRSS50, PRSS54, PRSS55, PRSS58, PRX, PSAPL1, PSD2, PSG1, PSG11, PSG2, PSG3, PSG4, PSG5, PSG6, PSG8, PSG9, PSMA8, PTF1A, PTGES3L, PTH1R, PTPN5, PTPRN, PTPRT, PTPRZ1, PXDNL, RAB3A, RAB6B, RAD51AP2, RAD9B, RAET1E, RAET1L, RAG2, RASA1, RASL10A, RBAK, RBM44, RBM46, RBMXL2, RBP2, RBP4, RBPJL, RD3L, RDM1, REC114, REDIC1, REEP2, REG1A, RGR, RGS20, RGS4, RGS7, RGSL1, RHCG, RHOV, RHOXF1, RIBC2, RIMS1, RIMS3, RIPPLY2, RIT2, RLN1, RNASE11, RNASE7, RNF113B, RNF133, RNF148, RNF151, RNF17, RNF175, RNF222, RNF32, ROPN1L, ROS1, RPGRIP1, RPH3A, RPL10L, RPL39L, RPL3L, RSPH6A, RTKN2, RTL9, RTN1, RTP3, RUNDC3A, RYR2, S100A14, S100A16, S100A2, S100A7, S100A8, SAA4, SACK1A, SACK1C, SAXO1, SAXO4, SAXO5, SBK2, SBSN, SCAND3, SCG3, SCGB1A1, SCGB3A2, SCN1A, SCN2A, SCN3B, SCN4A, SCN5A, SCN8A, SCP2D1, SCRT1, SCUBE3, SDR9C7, SDS, SEC14L5, SEPTIN3, SEPTIN4, SERPINA1, SERPINA10, SERPINA11, SERPINA3, SERPINA6, SERPINA7, SERPINB13, SERPINB3, SERPINB5, SERPINC1, SERPIND1, SERPINF2, SERPINI1, SERPINI2, SEZ6, SEZ6L, SFN, SFTA2, SFTPA1, SFTPA2, SFTPB, SFTPC, SFTPD, SH3GL2, SHANK1, SHC3, SHCBP1L, SHISA7, SHOC1, SI, SIGLEC6, SIGLECL1, SIRPD, SLC10A1, SLC12A1, SLC12A3, SLC12A5, SLC13A3, SLC13A4, SLC17A1, SLC17A2, SLC17A3, SLC17A6, SLC17A7, SLC1A2, SLC22A1, SLC22A10, SLC22A12, SLC22A13, SLC22A16, SLC22A2, SLC22A6, SLC22A8, SLC22A9, SLC25A31, SLC25A4, SLC25A41, SLC25A47, SLC25A52, SLC26A4, SLC26A7, SLC26A8, SLC26A9, SLC27A5, SLC2A1, SLC30A8, SLC31A2, SLC32A1, SLC34A1, SLC34A2, SLC35F1, SLC36A2, SLC38A4, SLC39A12, SLC45A3, SLC47A2, SLC4A10, SLC4A9, SLC5A10, SLC5A2, SLC5A4, SLC5A5, SLC5A9, SLC6A13, SLC6A15, SLC6A16, SLC6A17, SLC6A7, SLC7A14, SLC8A2, SLC8A3, SLC9B1, SLC9C1, SLC9C2, SLCO1B1, SLCO1B3, SLCO1C1, SLCO6A1, SLFNL1, SLIT1, SLITRK1, SLURP1, SMC1B, SMCO1, SMCP, SMIM17, SMIM43, SMKR1, SMPX, SMR3A, SMR3B, SMYD1, SNAP25, SNAP91, SNCA, SNCB, SOAT2, SOFU1, SOHLH1, SOHLH2, SORCS3, SOX30, SP6, SPA17, SPACA1, SPACA3, SPACA4, SPACA7, SPACDR, SPAG6, SPAG8, SPAM1, SPANXC, SPANXN3, SPANXN4, SPATA12, SPATA16, SPATA17, SPATA19, SPATA22, SPATA24, SPATA3, SPATA31E1, SPATA31F1, SPATA31G1, SPATA32, SPATA33, SPATA4, SPATA46, SPATA6, SPATA9, SPATC1, SPATS1, SPDYA, SPEM1, SPEM2, SPIC, SPINK1, SPINK2, SPINK5, SPINK7, SPMAP2, SPMIP10, SPMIP11, SPMIP2, SPMIP3, SPMIP4, SPMIP5, SPMIP9, SPO11, SPP2, SPPL2C, SPRR1A, SPRR1B, SPRR2A, SPRR2D, SPRR2E, SPRR3, SPTBN4, SPZ1, SRL, SRRM4, SRRM5, SSMEM1, ST18, STARD6, STATH, STK31, STMN2, STMN4, STPG3, STPG4, STX1A, STX1B, STXBP1, SULT2B1, SULT4A1, SUN3, SUN5, SV2A, SV2B, SVOP, SYCE1, SYCE2, SYCE3, SYCN, SYCP1, SYCP2, SYCP3, SYN1, SYNGR3, SYNGR4, SYNPO2L, SYNPR, SYP, SYT1, SYT11, SYT3, SYT4, SYT5, TAC3, TAF7L, TAFA1, TAGLN3, TAT, TBATA, TBC1D21, TBL2, TBR1, TBX22, TCAP, TCP10L, TCP11, TDO2, TDRD1, TDRD10, TDRD12, TDRD5, TDRD6, TECRL, TEKT3, TEKT5, TEKTIP1, TEKTL1, TERB1, TERB2, TESMIN, TEX101, TEX12, TEX14, TEX19, TEX26, TEX29, TEX35, TEX36, TEX38, TEX44, TEX46, TEX47, TEX55, TF, TFF2, TFPI2, TFR2, TG, TGM1, TGM3, TGM4, TIMP4, TKTL1, TKTL2, TM4SF20, TMCO2, TMCO5A, TMED6, TMEM132C, TMEM132D, TMEM145, TMEM151A, TMEM151B, TMEM174, TMEM179, TMEM182, TMEM202, TMEM210, TMEM225, TMEM235, TMEM239, TMEM270, TMEM31, TMEM52B, TMEM59L, TMEM72, TMEM89, TMOD2, TMPRSS11A, TMPRSS11B, TMPRSS11D, TMPRSS11E, TMPRSS11F, TMPRSS12, TMPRSS6, TNMD, TNNC1, TNNI3, TNNT2, TNP1, TNP2, TNR, TOMM20L, TP53AIP1, TPD52L3, TPO, TPPP, TPPP2, TPST2, TPTE, TRARG1, TRDN, TRH, TRIM29, TRIM36, TRIM42, TRIM54, TRIM63, TRIM9, TSACC, TSBP1, TSHR, TSKS, TSNAXIP1, TSPAN16, TSPYL6, TSSK1B, TSSK2, TSSK3, TSSK4, TSSK6, TTBK1, TTC16, TTC21A, TTC23L, TTC29, TTC36, TTC9B, TTLL10, TTLL13, TTLL2, TTLL5, TTN, TTPA, TTR, TUBA3C, TUBA3D, TUBA3E, TUBB2B, TULP2, TXLNB, TXNDC2, TXNDC8, UBE2U, UBL4B, UBQLN3, UBQLNL, UCHL1, UGT1A4, UGT1A7, UGT2B10, UGT2B4, UMOD, UNC45B, UNC5A, UROC1, USP44, USP50, VGLL1, VSNL1, VSTM2B, VWA3B, VXN, WBP2NL, WDR62, WDR64, WDR87, WDR88, WDR93, WFDC3, WFIKKN2, XAGE2, XAGE3, XIRP1, YBX2, ZBED2, ZBTB32, ZC2HC1B, ZC2HC1C, ZC3H11D, ZCCHC13, ZCWPW1, ZDHHC19, ZDHHC22, ZFAND4, ZG16B, ZMYND10, ZMYND12, ZNF280B, ZNF365, ZNF560, ZNF683, ZNRF4, ZPBP, ZPBP2, ZSWIM2

Column: supp_gkv608_nar-00656-h-2015-File011.xls-FANTOMonlyTissueEnriched-ensembl_gene_id
Caption: SUPPLEMENTARY DATA
Genes (167): ADAM11, ADAM7, ADAMTS13, ADGRE1, ANKRD24, ANKRD33, ANKRD34C, ANKRD62, AOC2, APOM, AQP8, ARHGAP35, ART5, ASPG, BPIFB2, C3orf62, C3orf80, C8orf90, CACNA1B, CAPNS2, CATSPERD, CAV3, CCKBR, CCNE1, CDH12, CDH20, CDH9, CDRT4, CDSN, CFAP46, CHADL, CHST13, CNDP1, CNTNAP2, COL18A1, CPT1B, CRHR1, CRISP1, CSF2RA, CXCL6, CXorf65, CYP11A1, CYP17A1, CYP27B1, DACT2, DISP2, DLG2, DLX1, DNAH1, DNHD1, DPP10, DPY19L1, DPYSL5, DSCAML1, EGR4, ELSPBP1, EME1, EPPIN-WFDC6, ERICH4, ERO1B, ESRRB, FAM171A2, FAM187A, FAM229A, FBXO41, FGF14, FGL1, FHL5, FSIP2, FUZ, G6PC1, GCGR, GDF15, GJA3, GJC2, GP9, GPR78, GRHL3, GRIK2, GRM1, GSTA3, GUCA1C, H1-1, H1-6, H3-4, H3-5, HCN2, HPD, IDO2, KCNJ6, KCNS1, KCNT1, KRTAP26-1, LGI3, LGR6, LRRC66, LRRTM3, MAST3, MBOAT4, MEGF11, MMP1, MSTO1, MT2A, MUC5B, MYOM3, NEBL, NKRF, NKX2-2, NKX2-5, NOG, NXPE2, NYAP2, PABPC3, PAH, PFN3, PGF, PIPOX, PPP2R2C, PZP, RASGEF1A, RBM20, RDH12, REG1B, RNASE4, RNF225, RNFT2, RPRML, RRAD, RTN4R, SAA2, SCGB1C1, SCN2B, SEPTIN8, SLC43A2, SLC44A5, SLC46A2, SLC6A2, SLCO1A2, SOX15, SPAG5, SPRR2F, ST8SIA5, STAG3, STEAP3, STRA6, STS, TAFA5, TCN1, TFF1, TMCC2, TMEM132B, TMEM252, TMEM278, TRPV5, UNC80, USP6, VGLL3, VSTM2A, VTN, YBX1, ZBTB18, ZCCHC2, ZFAT, ZIC2, ZNF124, ZNF536, ZNF804B

Column: supp_gkv608_nar-00656-h-2015-File011.xls-FANTOMonlyTissueEnriched-hgnc_symbol
Caption: SUPPLEMENTARY DATA
Genes (171): ACE, ADAM11, ADAM7, ADAMTS13, ADGRE1, ANKRD24, ANKRD33, ANKRD34C, ANKRD62, AOC2, APOM, AQP8, ARHGAP35, ART5, ASPG, BPIFB2, C3orf62, C3orf80, CACNA1B, CAPNS2, CATSPERD, CAV3, CCKBR, CCNE1, CDH12, CDH20, CDH9, CDRT4, CDSN, CFAP46, CHADL, CHST13, CNDP1, CNTNAP2, COL18A1, CPT1B, CRHR1, CRISP1, CSF2RA, CXCL6, CXorf65, CYP11A1, CYP17A1, CYP27B1, DACT2, DISP2, DLG2, DLX1, DNAH1, DNHD1, DPP10, DPY19L1, DPYSL5, DSCAML1, EGR4, ELSPBP1, EME1, EPPIN-WFDC6, ERICH4, ERO1B, ESRRB, FAM171A2, FAM187A, FAM229A, FBXO41, FGF14, FGL1, FHL5, FSIP2, FUZ, G6PC1, GCGR, GDF15, GJA3, GJC2, GP9, GPR75-ASB3, GPR78, GRHL3, GRIK2, GRM1, GSTA3, GUCA1C, H1-1, H1-6, H3-4, H3-5, H3C1, HCN2, HPD, IDO2, KCNJ6, KCNS1, KCNT1, KRTAP26-1, LGI3, LGR6, LRRC66, LRRTM3, MAST3, MBOAT4, MEGF11, MMP1, MSTO1, MT2A, MUC5B, MYOM3, NEBL, NKRF, NKX2-2, NKX2-5, NOG, NXPE2, NYAP2, PABPC3, PAH, PFN3, PGF, PIPOX, PPP2R2C, PZP, RASGEF1A, RBM20, RDH12, REG1B, RNASE4, RNF225, RNFT2, RPRML, RRAD, RTN4R, SAA2, SCGB1C1, SCN2B, SEBOX, SEPTIN8, SLC43A2, SLC44A5, SLC46A2, SLC6A2, SLCO1A2, SOX15, SPAG5, SPRR2F, SRCIN1, ST8SIA5, STAG3, STEAP3, STRA6, STS, TAFA5, TCN1, TFF1, TMCC2, TMEM132B, TMEM252, TMEM278, TRPV5, UNC80, USP6, VGLL3, VSTM2A, YBX1, ZBTB18, ZCCHC2, ZFAT, ZIC2, ZNF124, ZNF23, ZNF536, ZNF804B

Column: supp_gkv608_nar-00656-h-2015-File011.xls-HPAonlyTissueEnriched-ensembl_gene_id
Caption: SUPPLEMENTARY DATA
Genes (79): ABCC12, ALDH3A1, ANGPTL5, ARX, BAAT, BLM, BMP10, C16orf90, C1orf141, CACNG3, CCDC141, CIDEC, CLDN15, CLDN18, CRYGD, CYP26A1, DEFA5, DEFA6, DLL3, EFCAB5, ERC2, FBXO43, FGF12, GIP, GKAP1, GOT1L1, GRPR, HBG2, HGF, HHATL, HOXC10, IL34, IQCF6, IQUB, KCTD4, KLK10, LCE3E, LCT, LEP, LHFPL3, LIN28B, LPA, LRRC9, LRRN4, MLN, MORN3, MS4A12, MYBPHL, NMU, NOS3, NR6A1, NXPE1, PCDHGB1, PDYN, PLIN4, PRB1, PRB2, PRG4, PRRT4, PWWP3B, RAD21L1, SCGB1D2, SLC1A3, SLC26A2, SLC28A2, SLC2A2, SLC5A1, SLC6A18, SLC7A13, SOST, SSX3, STEAP2, TBX20, TGIF2LX, TMEM207, TNNI3K, TSGA13, TSPY8, XIRP2

Column: supp_gkv608_nar-00656-h-2015-File011.xls-HPAonlyTissueEnriched-hgnc_symbol
Caption: SUPPLEMENTARY DATA
Genes (80): ABCC12, ALDH3A1, ANGPTL5, ARX, BAAT, BLM, BMP10, C16orf90, C1orf141, CACNG3, CCDC141, CIDEC, CLDN15, CLDN18, CRYGD, CYP26A1, DEFA5, DEFA6, DLL3, EFCAB5, ERC2, FBXO43, FGF12, GIP, GKAP1, GOT1L1, GRPR, HBG2, HGF, HHATL, HOXC10, IL34, IQCF6, IQUB, KCTD4, KLK10, LCE3E, LCT, LEP, LHFPL3, LIN28B, LPA, LRRC9, LRRN4, MLN, MORN3, MS4A12, MYBPHL, NMU, NOS3, NR6A1, NXPE1, PCDHGB1, PDYN, PLIN4, PRB1, PRB2, PRG4, PRRT4, PWWP3B, RAD21L1, SCGB1D2, SLC1A3, SLC26A2, SLC28A2, SLC2A2, SLC5A1, SLC6A18, SLC7A13, SOST, SSX3, STEAP2, TBX20, TGIF2LX, TMEM207, TMEM247, TNNI3K, TSGA13, TSPY8, XIRP2

Column: supp_gkv608_nar-00656-h-2015-File011.xls-HPAtissueEnriched_notmapped-ensembl_gene_id
Caption: SUPPLEMENTARY DATA
Genes (112): ACTL7B, ASAH2, C2orf78, C4A, C4B, CA5A, CBLL2, CC2D2B, CCDC158, CCT8L2, CDRT15, CFHR1, CFHR2, CGB1, CGB3, CGB8, CRYGN, CSPG5, CYP2A13, DNAJB8, EFCAB9, ERVV-1, FAM163B, FAM209B, FBXW10, FCGR2B, FGF19, GAGE1, GAGE10, GAGE12C, GAGE12D, GAGE12E, GAGE12F, GAGE12G, GAGE12H, GAGE12J, GAGE2A, GOLGA6A, GOLGA6C, GOLGA6D, GOLGA8F, GOLGA8G, HBG1, HSFY1, HSFY2, INSL5, KIAA1210, KIAA1549L, KLHL38, LGALS7, LRRD1, MAGEA3, MAGEA6, MBD3L1, MS4A6E, MUC22, NME8, NPIPB6, NPIPB7, NPIPB8, NPIPB9, OBP2A, OBP2B, OR2H1, ORM2, OTOP2, OXCT2, PGLYRP3, PLGLB1, PLGLB2, RDH16, RFPL2, RHOXF2, RHOXF2B, RIMBP3C, RNASE8, ROPN1, ROPN1B, RSPH10B, RSPH10B2, SERPINB12, SLC22A25, SLC24A2, SMIM23, SPACA5, SPACA5B, SPANXA1, SPANXA2, SPANXB1, SPANXD, SPATA31H1, SSX2, ST8SIA3, TBC1D26, TBC1D28, TP53TG3, TP53TG3B, TP53TG3C, TP53TG3D, TSPY10, TSPY2, TSPY3, TSPY4, TSPY9, VCX, VCX2, VCX3A, VCX3B, VCY, VCY1B, XAGE1A, XAGE1B

Column: supp_gkv608_nar-00656-h-2015-File011.xls-HPAtissueEnriched_notmapped-hgnc_symbol
Caption: SUPPLEMENTARY DATA
Genes (130): ACTL7B, ANTXRL, ASAH2, ASAH2B, C2orf78, C4A, C4B, CA5A, CBLL2, CC2D2B, CCDC158, CCDC7, CCT8L2, CDRT15, CFHR1, CFHR2, CGB1, CGB8, CRYGN, CSPG5, CT45A1, CT45A3, CYP2A13, DNAJB8, EFCAB9, ERVV-1, FAM163B, FAM209B, FBXW10, FCGR2B, FGF19, GAGE1, GAGE10, GAGE12B, GAGE12C, GAGE12D, GAGE12E, GAGE12F, GAGE12G, GAGE12H, GAGE12I, GAGE12J, GAGE13, GAGE2A, GAGE2B, GAGE2C, GAGE2D, GAGE2E, GOLGA6A, GOLGA6C, GOLGA6D, GOLGA8F, GOLGA8G, H2AB2, H2AB3, HBG1, HSFY1, HSFY2, INSL5, KIAA1210, KIAA1549L, KLHL38, LGALS7, LRRD1, MAGEA3, MAGEA6, MBD3L1, MS4A6E, MUC22, NME8, NPIPB6, NPIPB7, NPIPB8, NPIPB9, NXF2, NXF2B, OBP2A, OBP2B, OR2H1, ORM2, OTOP2, OXCT2, PGLYRP3, PLGLB1, PLGLB2, RDH16, RFPL2, RHOXF2, RHOXF2B, RIMBP3, RIMBP3B, RIMBP3C, RNASE8, ROPN1, ROPN1B, RSPH10B, RSPH10B2, SERPINB12, SLC22A25, SLC24A2, SMIM23, SPACA5, SPACA5B, SPANXA1, SPANXA2, SPANXB1, SPANXD, SPATA31H1, SPMAP1, SSX2, ST8SIA3, TBC1D26, TBC1D28, TP53TG3, TP53TG3B, TP53TG3C, TP53TG3D, TSPY10, TSPY2, TSPY3, TSPY4, VCX, VCX2, VCX3A, VCX3B, VCY, VCY1B, VTN, XAGE1A, XAGE1B

Column: supp_gkv608_nar-00656-h-2015-File011.xls-7xEnrichedDiffTissues-ensembl_gene_id
Caption: SUPPLEMENTARY DATA
Genes (129): ADAMTS18, AICDA, AKR1B15, AMY2A, AMY2B, ANKRD30BL, ANKRD55, BPGM, BPIFB1, BRICD5, C1QTNF6, C1orf94, C2CD4B, CACNG8, CALCB, CCDC136, CEACAM7, CEBPA, CEL, CEMIP, CHI3L1, CHRNA2, CHRNE, CLCA4, CPLX3, CROCC, CRYBG1, CTXN3, CYP1A1, DEFB126, DGKI, DQX1, DSC1, ENDOU, ERP27, FAM209A, FAM9C, FCRL4, FHDC1, GLYATL2, GRAMD1B, GRM2, HAPLN4, HAVCR1, HECW1, HMGN4, HPR, HS3ST2, IL33R, INS-IGF2, KLK15, KLK6, KRABD1, KRT1, KRT10, LCE3D, LDLRAD1, LEFTY2, LGALS7B, LIPF, LRRC15, LRRC18, LRRC24, LRRC26, LVRN, MAGEA4, MALRD1, MAMDC4, MB, MMP10, MMP11, MMP26, MS4A14, MUC19, MUC6, NACA2, NANOS3, NCAPD3, NECAB2, NEFH, OPRM1, PLA2G4D, PLCH2, PLSCR2, PRB4, PRL, PSORS1C1, PTH, PTH2R, PTHLH, PVALB, REG3A, RSKR, S100G, SAA1, SAP25, SCGB1D4, SCGB2A2, SERPINA9, SIGLEC1, SIMC1, SLAMF9, SLC17A8, SLC26A3, SLC29A4, SLC4A4, SLC7A10, SMIM3, SPINT4, SPP1, SPRR2B, SPRR2G, TAC1, TEX11, TM4SF19, TMPRSS15, TNN, TREML2, TRIML1, TSPAN1, TSPOAP1, UNC13A, UPK2, UPP2, WFDC6, XG, YJEFN3, ZNF185, ZNF777

Column: supp_gkv608_nar-00656-h-2015-File011.xls-7xEnrichedDiffTissues-hgnc_symbol
Caption: SUPPLEMENTARY DATA
Genes (127): ADAMTS18, AICDA, AKR1B15, AMY2A, AMY2B, ANKRD30BL, ANKRD55, BPGM, BPIFB1, BRICD5, C1QTNF6, C1orf94, C2CD4B, CACNG8, CALCB, CCDC136, CEACAM7, CEBPA, CEL, CEMIP, CHI3L1, CHRNA2, CHRNE, CLCA4, CPLX3, CROCC, CTXN3, CYP1A1, DEFB126, DGKI, DQX1, DSC1, ENDOU, ERP27, FAM209A, FAM9C, FCRL4, FHDC1, GLYATL2, GRAMD1B, GRM2, HAPLN4, HAVCR1, HECW1, HMGN4, HPR, HS3ST2, IL33R, INS-IGF2, KLK15, KLK6, KRABD1, KRT1, KRT10, LCE3D, LDLRAD1, LEFTY2, LGALS7B, LIPF, LRRC15, LRRC18, LRRC24, LRRC26, MAGEA4, MALRD1, MAMDC4, MB, MMP10, MMP11, MMP26, MS4A14, MUC19, MUC6, NACA2, NANOS3, NCAPD3, NECAB2, NEFH, OPRM1, PLA2G4D, PLCH2, PLSCR2, PRB4, PRL, PSORS1C1, PTH, PTH2R, PTHLH, PVALB, REG3A, RSKR, S100G, SAA1, SAP25, SCGB1D4, SCGB2A2, SERPINA9, SIGLEC1, SIMC1, SLAMF9, SLC17A8, SLC26A3, SLC29A4, SLC4A4, SLC7A10, SMIM3, SPINT4, SPP1, SPRR2B, SPRR2G, TAC1, TEX11, TM4SF19, TMPRSS15, TNN, TREML2, TRIML1, TSPAN1, TSPOAP1, UNC13A, UPK2, UPP2, WFDC6, XG, YJEFN3, ZNF185, ZNF777
